Paper: PMC10116735
Source: Rummagene, which extracts columns of genes from supplementary tables. Genes are given as human symbols even where the study used another organism, and not in the table's order.

Column: 13287_2023_Article_3320.nxml--GENE
Caption: set up using AmpliTaq Gold and specific primer pairs, designed by Oligo 4.0 (Table **1**)  PrimersPPARGLEPTINAP2LMNB1ACTA2FSP1TNFαIL-6IL-8VEGFPPIA
Genes (7): VEGFA IL6 LMNB1 ACTA2 GTF3A PPIA PPARG
